Paper: PMC3682873
Source: Rummagene, which extracts columns of genes from supplementary tables. Genes are given as human symbols even where the study used another organism, and not in the table's order.

Column: 1471-2148-13-111-S1.pdf-0-3
Caption: Alignment of the **1**  Additional file 1Table T2. Partitioning schemes used in the present study suggested by PartitionFinder  Click here for file
Genes (5): MT-ND1 MT-ND2 MT-ND3 MT-ND4 MT-ND5
